Paper: PMC12407114
Gene lists read by software from the paper's tables and supplementary files (Rummagene). Names were converted to human gene symbols, whatever the organism studied; row order is not kept.

Column: v1.xml-Table_2-Nearest_Gene
Genes (5): CHRNA5 CYP2A6 ERC1 LMAN1L VWF
